Paper: PMC4858216
Source: Rummagene, which extracts columns of genes from supplementary tables. Genes are given as human symbols even where the study used another organism, and not in the table's order.

Column: pgen.1006034.s017.docx-0-Transcript; pgen.1006034.s018.docx-0-Transcript
Caption: **S9 Table**  Association of rs9885413 with gene expression in the GTEx Project.Association of rs9885413 with expression of the five genes at the chromosomal locus in 13 tissues from the Gene-Tissue Expression Project with data available in > 60 samples. Empirical P-values were computed using a permutation approach as described in documentation for the GTEx project (http://www.gtexportal.org). N/A, no results available in GTEx. Effect direction is presented for associations with P ≤ 0.1.(DOCX)  Click here for additional data file
Genes (5): WDR36, TMEM232, SLC25A46, CAMK4, TSLP
